Paper: PMC8524929
Gene lists read by software from the paper's tables and supplementary files (Rummagene). Names were converted to human gene symbols, whatever the organism studied; row order is not kept.

Column: 13045_2021_Article_1184.nxml--GAPs
Caption: of GAPs for different RCDs, illustrating with a large number of individual examples (Table **1**)  The roles of GAPs in RCDp120RasGAP (RASA1)RGS3STARD13DLC1DAB2IPRACGAP1RGS5TBC1D17OATL1TSC1/2RalGAPSIPA1L2TBC1D5TBC1D15SGSM3/RABGAP5TBC1D10ATBC1D20TBC1D2YopEp190A RhoGAPNF1p190RhoGAPRanGAP1GIT1
Genes (17): TBC1D25 STARD13 TBC1D17 TBC1D15 GIT1 TBC1D5 RACGAP1 ARHGAP35 DAB2IP TBC1D10A TBC1D20 SIPA1L2 DLC1 NF1 TBC1D2 RGS3 RGS5
